Paper: PMC10347733
Gene lists read by software from the paper's tables and supplementary files (Rummagene). Names were converted to human gene symbols, whatever the organism studied; row order is not kept.

Column: 41232_2023_288_MOESM5_ESM.docx-0-Primer_sequences_for_qRT_PCR
Caption: the RIP-qPCR experiment are listed in Additional file 4: Tables S4 and Additional file **5**  Additional file 5: Table S5. Primers used in experiments
Genes (22): METTL3 GAPDH PELI2 RHOF WTAP ZNF573 MISO1 PGBD2 ALKBH5 PLEKHO1 BAMBI FOXJ1 TP53I3 ZNF785 ZNF20 ZNF577 FTO CDK5R1 FZD8 METTL14 UCN ZBED6
